Paper: PMC11194529
Source: Rummagene, which extracts columns of genes from supplementary tables. Genes are given as human symbols even where the study used another organism, and not in the table's order.

Column: Table9.XLSX-H-Unnamed_2
Genes (129): PDIA6 AQP5 SH3BP5 RPL32 DNAJC3 HYOU1 CPD TENT5C LYZ ERP29 PDXK PRELP RPN1 LOXL2 KCNE1 FBXL5 MAF1 IRS2 RRBP1 COL28A1 PDIA4 ATP10A HLF HSP90B1 MATN3 ZC3HAV1 ARHGEF38 NR4A3 GALNT12 ALDH1A3 RETREG1 RPL35A TMED10 DIO2 ANTXR1 LAPTM4A CYP2D6 HSPA5 RPL27A RPS8 MMP2 NANS CISD1 DAD1 PRDX4 PLSCR1 SEC11C PMP2 TF SPON2 DSP EPCAM SSR1 NET1 GRHL1 HM13 CNP GNE BPNT2 RAB43 DACT2 MBP AGR2 SERP1 TBX18 NIPAL2 LMAN1 VIT RPS3 TSPAN5 SSR3 RASEF EAF2 DPYSL2 EEF1D OSMR KLF9 VIM GMDS S100B COCH PTGDS HEBP2 AQP3 EIF4EBP1 CRELD2 SLC39A8 PDCD4 TPPP JCHAIN CITED4 SFRP1 ARVCF PPIB COL6A6 FAM110C COL6A2 CD9 VWA1 CLDN1 PIGR NMRK2 PPM1B TENT5A CILP RPS27A TXNDC5 XBP1 IFRD1 LRRC26 ABHD2 RPS21 VAT1 FGFBP1 SLC25A6 CLIC6 ADAMTS8 TMED2 CLIP4 SELENOF SRPRA FN1 ANXA5 CALR DDOST PRR15 RPL37 TRAM1 SRPRB

Column: Table9.XLSX-J-Unnamed_2
Genes (310): OSTC ISCU ARF4 DAP DERL1 TRIM54 SEL1L HACD3 MYL3 CDH1 SEC24D SURF4 B2M BACE2 NUCB2 BSG CD74 PLSCR1 MYOZ2 CALCOCO2 EIF5A2 PADI2 TSPO UQCRQ SERP1 SEC11C RPS15A VWA1 PDLIM5 PDIA4 ACSL4 LRRC26 STMN2 PDE8A GMDS SH3BGRL SELENOF PLCD1 CHMP4B NANS CSRP3 RASEF NIPAL2 CCDC25 CTSH AGR2 CLINT1 SARAF SLC33A1 FABP3 PAPSS2 CALR SRPRA TRAP1 SPINT1 PHYH AZIN1 ZNRF2 PIM3 USO1 HDLBP LAPTM4A CD164 CHCHD3 ANXA2 RAB43 FGFBP1 MMP7 SRP54 SLC30A7 EEF1A2 BCAT1 COPE TENT5A SCIN KDELR2 CLIC6 COX7B HPS5 HSPA5 COPB2 IGF2R HPGDS ATF4 UQCRH PDE10A IMPA2 SEC23IP AUH CITED4 CORO6 PRR15 BST1 AQP3 MBP DAD1 CD82 UGDH ACTB ACTN1 ELF3 FAM110C HSPB7 POU2AF1 PMM2 NUDT9 TFPI2 CD47 MYBPC1 LRRC8D CLDN10 SLC12A2 GPC2 CST3 DIAPH2 SRPRB F5 ACBD3 TNNT2 COCH YIPF5 KCNK1 RAB1B RNF128 RAB3GAP1 LDHB NET1 PCSK1 TM9SF2 ATP5MC1 NR4A2 ALDH1A3 GALNT1 PARVB HYOU1 DNAJA4 KDELR3 AQP5 GNE GNPNAT1 KCNJ2 ANKRD17 BPNT2 SDCBP ACLY UQCRC2 FHL1 PDIA6 TMEM123 KRT8 TMED10 AQP1 DECR1 UHMK1 LYZ CHRNG CKB HM13 PLEKHS1 MYL10 CRYAB MSLN SEC61A1 DUSP7 TXNDC5 TXN CPD PIGR DIO2 TNNI1 CREB3L1 KRT19 ATG13 ELF5 EHF NOCT TMC5 FGL2 COX6A1 FAM3C LEPROT GFPT1 TPM3 GRHL1 DDOST MAP1B EEF1A1 IQGAP2 ETV6 YWHAZ ZDHHC9 HSPA13 ITPRID2 TRAM1 SERPINB2 DNAJC3 BNIP3 EDF1 THBS2 LMO7 MYDGF ESRP2 SDHB SLC39A8 MYL2 GNA13 UBE2L3 DSTN ARFGAP3 P4HB SKP1 DOCK8 LCN15 HSPB1 ATP13A4 GATB SEC63 COX4I1 CKAP4 RGS1 SLC60A1 SLC5A9 EPCAM INSIG2 RARRES1 UBE2J1 TARS1 SPRY3 APMAP CREB3L2 OTUD1 MGAT3 SVIL PCYT1B EZR PDIA5 PSCA ACTR2 KCNE1 COL6A3 IFRD1 ATP8B1 LAPTM5 DSP TNNC1 PDIA3 PDXK SEC23B CRELD2 ARF1 EGFR TF XBP1 ANXA6 TMEM263 FXYD6 VILL SSR1 RPL31 GOLM2 ARFGEF1 ETFA LPO TSPAN1 KRT5 ROS1 SSR3 RBM47 RPN1 MB SLC5A7 PBXIP1 CMPK1 ARHGEF38 ERP44 VNN1 FUNDC2 SEC62 FHL3 SHISA5 RRBP1 FBXL5 ALDH18A1 NDUFB8 IGLL1 ASNS GAL3ST2 EAF2 SMIM14 PRDX4 COX5A S100A6 MAN1A1 MUSTN1 CLDN1 LMAN1 NOS1AP PDHB DNAJC10 GALNT12 LMO4 RAB31 MGAT4D SDF2L1 SNTB1 SLC31A1 HSP90B1 MYH7 HLF JCHAIN

Column: Table9.XLSX-K-Unnamed_2
Genes (114): ARHGEF38 SSR1 IGLL1 CD164 CYP2D6 SERP1 HPGDS LMAN1 PDIA4 CLIC6 PTMS ANXA2 DAP PIGR SNTB1 HSPA5 PRR15 TENT5A ITPRID2 HSP90B1 BST1 JCHAIN NANS PIM3 SURF4 GALNT1 CDH5 NIPAL2 KRT5 AQP5 RASEF LYZ DDOST XBP1 SEC23B RPS27A PRDX4 CLDN1 CSRP3 KDELR3 CKAP4 ARF4 SLC39A8 VILL FGFBP1 LMO7 DSTN RRBP1 NOCT KCNE1 USO1 WNK1 ESRP2 AGR2 CDH1 GFPT1 FAM110C CLDN10 NR4A2 GRHL1 SLC60A1 GNPNAT1 HACD3 DSP TF PDK4 TXNDC5 CCDC25 TM9SF2 MGAT4D SLC5A7 BACE2 COL6A3 GMDS SCIN COPB2 APMAP SEC11C MSLN EEF1A1 RPL18A RPL31 CTSH FBXL5 EAF2 ROS1 HYOU1 CITED4 SRPRA DOCK8 ZNRF2 RPS3 EPCAM PDIA5 MMP7 KDELR2 TRAM1 CLINT1 RBM47 CRELD2 RPL34 EDF1 ATP8B1 PLEKHS1 SLC12A2 POU2AF1 P4HB LRRC26 RPL32 RPN1 SRPRB GOLM2 KRT8 SSR3

Column: Table10.xlsx-A-Symbol
Genes (36): ZNF549 MAZ SP3 MYOG VEZF1 KLF5 SP2 ZNF740 ZNF610 KLF1 KLF7 SP9 ZNF148 ZNF263 KLF4 KLF10 KLF15 KLF12 ZNF93 PLAG1 BHLHE22 E2F3 SP1 ASCL1 MSC NHLH2 ZNF281 ZNF320 NHLH1 MYF5 SP4 EGR1 PATZ1 TFAP4 KLF14 PRDM9

Column: Table10.xlsx-B-Gene_ID
Genes (22): B2M CTSC DDOST ACTB BST1 IRF8 PADI2 SH3BP5 FGL2 LGMN CD74 GPRC5B IL6ST DUSP7 PTPRC PECAM1 TF ANXA2 TMEM263 FLNB PDIA3 CD47

Column: Table10.xlsx-C-Target_Gene_ID
Genes (427): DPYSL2 NDRG1 PARK7 GPI PDE7B UQCRH ACLY NFKBIA MYLK VWA1 UQCRQ DNAJA4 SEC63 KIF13B RASSF3 VAT1 EEF1A2 DLD CKAP4 EFHD1 HSPA5 MATN3 CD82 S100B ARVCF ACADSB COL6A2 PLSCR1 SEC23B MUC13 IRF8 CLINT1 GPT2 SKIC3 FHL3 TSPAN5 P2RX5 TRIM54 PDIA5 NFE2L2 PIGR CCNG1 TPM3 FN1 PMM2 SHISA5 CFL2 CST3 SCCPDH RAB3IL1 GRHL1 ARF1 SSR1 ESRP2 PDK4 ZNRF2 GATB IMPA2 CLDN1 FABP5 SEC13 RPN1 SVIL YWHAZ ATP8B1 MPP1 F5 PHYH RHOU HSPB1 TRAM2 GTF2F2 ELF5 FXYD6 AZIN1 GLO1 XIRP1 HSPB8 PRPF8 PAPSS2 CALCOCO2 PLCD1 DDOST PDP1 FABP3 CD47 PDCD4 PIM3 CHCHD3 EIF4A2 SDCBP RAB31 RPS16 IMMT HDLBP RNF128 CNP NEURL1 TOB2 LY6E SLC31A1 ISCU TPPP MYDGF EIF4EBP1 SLC35E3 IBTK FBXO31 ANGPTL7 SRPRB DSTN AQP3 ETS1 NUCB2 JUP CKB RPL15 JCHAIN CD99 PRELP DDX5 MYH13 TENT5C CMTM7 CNN3 TMEM70 KCNJ2 PLIN2 MYOZ2 TMEM59 TPM1 PDIA6 ISCA1 HADH SERPINE2 PARVB KLHL40 BAG3 PODXL SCRN3 SCIN NUDT4 LDHB LYZ LMF2 ST8SIA5 UQCRC2 TMEM47 GOLPH3 ALDH1A3 BACE2 EHF MYBPC1 PDGFRA EDEM3 CD164 EEF1A1 ITM2C ELF3 FMO3 TARS1 ACTB IARS1 ATG13 ITPRID2 SUCLA2 FAM3C SLC39A9 BSG FMOD VNN1 XYLT1 NIBAN1 MAF1 MBP PXDN TENT5A ASXL2 ARHGEF38 TF DSP SMDT1 BIN1 PGAM1 RGS1 SDF2L1 CLIP4 EIF5A2 ENO2 IP6K3 IVD MYL2 COPE AMFR SRP68 ATP13A4 MCFD2 RCBTB1 POU2AF1 USO1 CAVIN4 OAT CYP2D6 KCNK1 KDELR2 GOLM2 DERL1 PDLIM5 OTUD1 KLF9 FBP2 PKM COL6A3 PDE4B SDHA SLC25A6 KDELR3 PTPRC ALDH18A1 UBE2G1 FUNDC2 ZC3HAV1 SET RASEF EEF1B2 CITED4 GFPT1 MTX2 EGR1 ADAMTS1 SPCS3 CAMK2G CKMT2 PGRMC1 SLC1A4 LEPROT PA2G4 MCL1 PPM1B SDF4 NDUFS4 MIMS1 RAB12 TNNT3 RETREG1 EZR COX5A LOXL2 DAP NANS DOCK8 DAD1 ETFDH ERGIC2 SSR3 GLRX5 SPON2 CPT2 LMAN1 OAZ1 TRAP1 SEL1L ESRRG GOT2 GALNT1 GNE RPLP2 RPL21 FZD6 UHMK1 SLC33A1 RPS26 CREG1 ASPN EPCAM ATP5MK MYH7B PDIA3 RPL35 EIF3F PDHB SARAF XBP1 SFRP1 ENAH AGPAT5 ETFA DECR1 RPL29 TNNC1 CDH1 SLC5A7 LPO COPG1 OSTC BTG2 PPP2R5A CTSC SRPRA ANXA6 SLC25A4 GAL3ST2 ANXA5 HSPA13 VIP TMED10 SERINC3 TXNDC5 TMEM123 YIPF4 SEC24C GINM1 RPS14 EDF1 PLXNC1 RAB10 PPP1R7 STMN2 AKAP12 AGPS TAX1BP1 GPRC5B ATP2A3 SEC22B ASAH1 AQP5 OLFML1 RTF1 FILIP1L SSPN TBX18 YIPF7 SGMS2 TSPAN1 LMO4 TMED2 ZNF106 LCP1 ACTN1 NUDT9 ROS1 CADM3 GALNT12 FBXO30 HPS5 UGDH SH3BGRL NR4A2 SPPL2A PCSK1 SSR2 ERGIC1 FGFBP1 GYG1 MYH7 TMEM263 ECI1 SPINT1 ETV6 AGRN EPB41 ATF3 HSPB7 CLCN3 NT5C3A SNTB1 B2M ATP6V0A1 SEC62 UQCRFS1 TMEM182 ANP32B CHCHD10 CMPK1 LGMN ERP29 MBTPS1 PPIB CDH13 KRT8 SOD2 GABRD RER1 MB NDUFA5 ATP2A2 CDC42BPB CORO6 FKBP5 ZDHHC9 NDUFV2 GNA13 STT3B CREB3L2 THBS2 CD74 CSRP3 MAN1A1 MMP2 PTGDS LGALSL YIPF5 DNAJC3 SPECC1 CPD STK17A HSPB3 SERPINB2 TM9SF2 EGFR TMC5 ACTR2 PACSIN3 OGN ARF4 CDH5 ACBD3 KRT5 NET1 NMRK2 VPS26A DUSP7 TNNI1 MDH2 NDUFA10 RPL31 INSIG2

Column: Table5.XLSX-A-Non-challenged_2_DPC
Genes (228): PIGR CALR CHRNG DAD1 NMRK2 CREG1 PRDX4 IL6ST ACADSB DERL1 SEC62 NDUFA9 HSP90B1 CLIC6 SDHB IRS2 LCN15 RPL35 FABP3 ASNS KLF9 PLXNC1 TUBB GALNT12 CYP2D6 PDIA4 UGP2 RPL32 RPS23 ETFA RPL26L1 DAP PPIB LYZ RPS24 MAN2B2 SCCPDH MYH7B CADM3 RPL36 PARK7 RPL39 MATN3 VILL IQGAP2 JUP SH3BGRL MT-CO2 YIPF5 DNAJC3 IRF8 MT-CO3 SSR1 FZD6 HM13 PDHB RRBP1 SERPINB2 EAF2 CCNG1 ALDH1A3 KDELR2 SELENOF PDIA6 DOCK8 NUCB2 NFATC1 DSP TMEM123 CDH1 PDK4 NR4A3 MCFD2 BSG SRPRB NIPAL2 RPL31 SSR3 STT3B HSPA5 S100A6 DDOST GPRC5B CLDN1 SSR2 MB CDH5 SCIN LMAN1 OBSCN RPS27A CRELD2 TOB2 GRHL1 IGLL1 PGRMC1 PDE4B SEC24D PDP1 BACE2 EFHD1 MMP7 CST3 ATF3 CREB3L1 DECR1 RPS15A PAPSS2 HIBADH GOT1 TRAM1 LRRC26 EPCAM CSRP3 TXNDC11 PTGDS TSPO KCNE1 PGAM1 ABRA CKB MT-ATP6 SDF4 SLC12A2 LAPTM4A SEL1L ECI1 KRT19 LGMN PKM CITED4 RGS1 GMDS TF PHYH MAN1A1 MPP1 SEC11C ZC3HAV1 TXNDC5 ASB2 TUBB1 TFPI2 ENO2 TM9SF2 ATP10A SDF2L1 ERP29 FAM110C SPPL2A FGFBP1 CKAP4 SLC31A1 SRPRA NDUFA10 CMTM7 MYDGF MT-ND3 AQP5 APMAP ELF5 ST8SIA5 TRAP1 ARFGAP3 PPP1R3C ACSL4 NANS PTPN21 RPL7 TMED2 ACO2 RPS3A MT-ND1 ASAH1 LCP1 RPN1 FBXL5 COPE RPL34 RARRES1 CD47 HID1 FABP4 MTPN RPL11 XBP1 COPB2 EHF SURF4 PRR15 KRT5 ESRRG PABPC1 NOCT MT-ND2 MAF1 NUAK1 KCNK1 SMDT1 UQCRC2 FAM3C SERP1 KDELR3 OSTC NDUFB8 CNTNAP1 P4HB CLDN10 RPL27A LMF2 CMPK1 BPNT2 AGR2 IFIT5 SLC39A8 GOLM2 ACAT1 GNE RAB43 PMM2 PLIN2 LAPTM5 VIP SEC63 JCHAIN ATP13A4 PODXL OLFML1

Column: Table5.XLSX-B-Non-challenged_6_DPC
Genes (150): ZNFX1 FNIP2 RAB43 KDELR3 CITED4 SPPL2A LY6E GNE PMP2 RPL7 RPL36 PODXL XBP1 EZR TUBB ACADSB MAF1 ESRP2 POU2AF1 NDUFA6 RPS3 SERP1 GPT2 DAP SLC1A4 PECAM1 IGLL1 MYDGF SLC5A7 HID1 GAL3ST2 PAPSS1 CMTM7 PRDX4 ASAH1 PDP1 NEFM AQP5 PLXNC1 ELF5 FAM110C CYP2D6 RASEF SLC60A1 PTGDS LYZ ABRA OLFML1 HEBP2 LGMN MATN3 CLDN1 RPL31 HSP90AA1 PDIA4 SPCS3 PRR15 RPS15A HSP90B1 S100A6 CLDN10 MBP TXNDC5 SFRP1 IFIT5 RRBP1 TF BACE2 KDELR2 MGAT4D EEF1B2 DECR1 PSCA ADAMTS1 VAT1 TRAP1 GRHL1 LCP1 MT-ND4L PGRMC1 DSP SSR3 ATF3 FGFBP1 EHF LRRC26 PTPN21 MYLK OSTC SLC31A1 KRT19 HIBADH LMAN1 KRT5 LPO CLIC6 STT3B KCNE1 CDH1 CEP350 SEC11C TRAM1 SMDT1 ATP10A EPCAM BST1 NANS SSR2 APMAP MANF FLNB P4HB SLC39A8 MMP7 ESD FZD6 IP6K3 AGR2 JCHAIN IRF8 NR4A3 TSPO LCN15 JPH1 EDEM3 CNP VILL CRELD2 RYR3 STMN2 ITM2C ZC2HC1C RPS3A GMDS DOCK8 SEC16A EFHD1 ENTPD3 RPL39 SCCPDH PIGR PLEKHS1 DAD1 CCNG1 GPRC5B MT-ATP6 SELENOF EAF2 CDH5 DDOST

Column: Table5.XLSX-D-Challenged_2_DPC
Genes (616): MT-CO2 CISD1 MYOM1 EFHD1 NDUFS4 AMFR SEC11C KCNE1 GOLM2 ELF5 CKAP4 SLC33A1 PLEKHS1 IBTK NET1 SPARCL1 SMPX PDIA4 GNPAT UQCRFS1 LCN15 SRP68 ISCA1 SAMD4A SRPRA HADHA MT-ND6 RPL23 NANS PIK3CG PDP1 GPRC5B SPINT1 GRHL1 SDHA HBM FUNDC2 TXN NEFM GATB CDC42EP3 SDC2 BACE2 TMEM123 FGL2 TRAM2 RPS16 PLXNC1 PPP1R7 ASAH1 SERPINE2 LMAN1 PAPOLA LYZ RPS23 FILIP1L BCAT1 HMGN1 SLC35E3 ASXL2 HLF ALDH18A1 MT-CO3 TSPAN5 MB SDHB EIF3F GNPNAT1 RPS10 SSPN RPL3 MAF1 RPS3 TMEM182 EZR SLC25A6 NIPSNAP2 POU2AF1 FMO3 TEAD1 GLRX5 SEC23B XIRP1 ALDH6A1 RPS13 TM9SF2 LAPTM4A ARFGEF1 AFF1 MT-ND1 YIPF4 ARF4 KDSR CDC42BPB FABP4 S100A6 CAVIN4 MYDGF CDH13 ALDH1L2 ERP29 KLHL40 ACAD9 KDELR2 LMO7 ZNRF2 MUC13 NDUFA6 SERPINB2 DSP TF COX6C TUBB1 P2RX5 RPN1 GOLPH3 HYOU1 RHOU CMTM7 PPIB FAM110C COX4I1 RPSA ATP5F1C CPT2 NIPAL2 DECR1 RPS4X ALDH1A3 MGAT4D ABRA TUBB NME2 EPAS1 EHD4 USO1 UQCRC2 NFIL3 IARS1 MATN3 ACSL4 TMEM106B SEC23IP SLC31A1 FGFBP1 RPL39 CRELD2 EIF3M HSPA13 PMM2 CD82 TRAM1 GNE EHF DYNLT3 BHMT CST3 STMN2 LRRC8D ANXA2 RPS17 MT-CO1 OAZ1 HBA1 PABPC1 SPCS3 MDH1 EIF4A2 MANF EGFR KIAA2013 MCFD2 OAT SRPRB RPS8 RPS14 TMEM263 AKAP12 MAP2K1 CNOT1 SKIC3 CFL2 CRYAB KLHL31 RPL29 IVD MDH2 RPS20 PLCD1 COX6A1 RPS6 UQCR11 NMRK2 CTSC SCRN3 RPL11 ADSS1 RPS26 ZNF106 PPP2R5A UGP2 AGPAT5 RPL31 CALR RPS21 JPH1 NR4A3 ERGIC1 MT-ATP6 RAB3IL1 ATP6V0A1 AQP3 MYOZ1 JPH2 YWHAZ TSPO SLC12A2 UBE2J1 SPRY3 HSPB8 BIN1 PAPSS2 STT3B RPS24 ATP8B1 IGF2R RPS11 PDXK COMT CCDC25 CD47 RPL35 KIF13B CADM3 PTGDS OSTC TMED2 PA2G4 SLC25A12 RPS25 FBP2 RPL30 CMPK1 PDHB SGMS2 COPE AGRN PDHA1 ELF3 PKM ECI1 NPTN MYL12A HACD1 MTPN XYLT1 GMDS RPL22 SLC5A7 ARF1 SDF2L1 SERINC3 MT-ND5 ETS1 RPS27A RPL36A CREB3L1 EPB41 RPL35A GOT2 PRPF8 LPO ESRP2 NFATC1 EEF1B2 PDIA3 DUSP7 SLC39A8 RPL7 CDH1 DYRK2 HPGDS ATP5PB SHISA5 GYG1 TSPAN1 ACO2 CLCN3 PDE7B XBP1 UBE2G1 SLC5A9 PRDX4 DNAJC10 HACD3 IRF4 NEFL IRF8 ACAT1 PCYT1B PPM1B STK17A MICOS10 ETV6 SELENOF CITED4 RPL7A MGAT3 GHITM BSG EAF2 RAB10 SEC13 FAM3C VIP PGAM1 IMMT ITIH5 TFPI2 SMIM14 ATF4 KCNJ2 AQP5 PAPSS1 PDIA5 TAX1BP1 ROS1 KRT5 COPB2 CSRP3 LMF2 RPS15A SLC30A7 SLC60A1 SEC22B RPN2 CLIP4 CLINT1 MIMS1 PAQR9 RRBP1 TPD52 UBA52 DDOST LDHB ITPRID2 DDX5 ACOT9 SET MYH7 PLCL2 SCIN RAB12 GOT1 VNN1 RPL34 NIBAN1 TMEM59 P4HB ARHGEF38 PDIA6 TARS1 PDCD4 EPCAM DNAJC3 NDUFAB1 MUSTN1 CLIC6 HADH CLDN10 SEC61A1 IDH3A VDAC2 PPL MSLN KDELR3 CYP2D6 GPT2 UHMK1 PSCA HDLBP SAMD12 PERM1 FHL1 HM13 PHYH ACTN1 SLC25A25 NDUFA10 LRRC26 ERGIC2 AUH PCSK1 ZMAT4 SOD2 NUDT4 EEF1A1 RPL21 NT5DC3 CLIC5 DAP IGLL1 APMAP INSIG2 ETFA PLIN2 TBX15 SLC38A10 CAND2 MSTN CCNG1 AGR2 FEM1C ATP2A3 DERL1 NFATC3 DSTN TMEM70 GUCY1A2 CD164 CLDN1 EIF5A2 MT-ATP8 BPNT2 DOCK8 SUCLA2 ANXA6 NDUFV2 FH LGMN CHCHD10 PRSS23 RTF1 RPL37A CDK18 ETFDH CKMT2 NPM1 NT5C3A SLC25A4 MBTPS1 RPL36 NDUFB1 ENTPD3 KLHL41 SSR2 CKB FABP3 SNTB1 ASNS DDI2 MT-ND2 RPL15 BCR NUAK1 HCCS LRRC38 SH3BGRL CDH5 NUDT9 TENT5A YIPF5 BST1 TPPP SSR1 RPL37 TPM1 RRAS2 ANP32B IQGAP2 GNA13 SURF4 GPI RPL4 RPL10A ATP2A2 RPS3A CRAT COPG1 RER1 ZDHHC9 HIBADH PRR15 PODXL MAN2B2 H3-3B RPL24 MPP1 SMC2 HSPA5 CHD9 SDCBP VPS26A VWA1 AGPS PI15 MT-ND4 GAL3ST2 ERP44 RCBTB1 RPL26L1 GPC2 COCH YIPF7 RPL32 SCCPDH KCNK1 FABP5 GINM1 ARFGAP3 RACK1 SVIL JCHAIN RPL18A AQP1 DLD LRRC30 SKP1 FBXL5 DDRGK1 MT-ND3 LGALSL RPL27A SLC39A9 LMO4 SEC24C ATP13A4 CPD HIGD1A PDE8A MAN1A1 PGK1 ZBTB33 GTF2F2 KRT19 PXDN EIF4EBP1 RPL23A SEL1L CHRNG NDUFA5 CREB3L2 KHDRBS3 AP3B1 SSR3 TENT5C RASEF RPLP2 KRT8 HSP90B1 UST VILL RNF128 NDUFB8 MMP7 QKI PTPRC SEC63 TXNDC5 MYPN IL6ST ST8SIA5 CREG1 DAD1 TMEM47 RPL38 WNK1 COL28A1 RBM47 GALNT1 NFE2L2 TRAP1 ATP5MK MT-ND4L SEC24D SERP1 NDUFA9 EDF1 RASSF3 COL6A3 ATP10A FZD6 RAB1B CAMK2G MTDH GFPT1 LEPROT CYCS PDGFD GPAM GALNT12 BAG3 RAB43 RARRES1 CNTNAP1 SEC62 OSMR MCC CYB5R3 PTPN21 ATP5MC1 FBXO31 DIO2 MT-CYB PGRMC1 PIGR NUCB2 SMDT1 BZW1 ATG13 DNAJA1 CHCHD3 PPP1R3C UBE2D1 PACSIN3 IPO8

Column: Table5.XLSX-H-Fayoumi_2_vs_10_DPC
Genes (143): LMAN1 TXNDC5 COL6A2 SRPRB GALNT12 TRAM1 CD9 MAF1 PDIA4 SLC25A6 NMRK2 TENT5A SEC11C DPYSL2 RPN1 CLDN1 LRRC26 MCL1 CD99 ADAMTS8 HSPA5 RRBP1 PRELP TSPAN5 DNAJC3 MBP HM13 ALDH1A3 NET1 SPON2 MMP2 SERP1 CRELD2 PTGDS ACSL4 COL28A1 AGR2 BPNT2 AQP5 HYOU1 HSP90B1 SELENOF FBXL5 NIPAL2 IFIT5 VWA1 PLSCR1 CLIP4 DDX5 HEBP2 VIM NANS LYZ COL6A6 SPINT1 HBA1 RPS3 XBP1 HLF PDCD4 TBX18 ANXA5 GRHL1 EAF2 RPS8 RPL27A DDOST LOXL2 HBM GMDS FAM110C SLC31A1 VIT DSP RAB43 FKBP5 ARHGEF38 GNE IFRD1 TENT5C TMED10 LAPTM4A AQP3 ARVCF ERP29 COCH RPL37 SH3BP5 PDIA6 EPCAM DIO2 ZC3HAV1 LCN15 RPL32 PDE8A ASPN FGFBP1 KLF9 PDXK CALR SFRP1 ABHD2 VAT1 RPS21 SSR1 SSR3 PPM1B SRPRA PMP2 ATP10A OSMR TMED2 CLIC6 CYP2D6 JCHAIN CNP RETREG1 RASEF RPL35A FN1 TPPP NR4A3 DAD1 PIGR MATN3 PPIB ANTXR1 CITED4 S100B PRR15 PRDX4 KCNE1 IRS2 CILP SLC4A1 CPD SLC39A8 DACT2 TF RPS27A CISD1 EEF1D EIF4EBP1

Column: Table5.XLSX-J-Leghorn_2_vs_6_DPC
Genes (323): HLF DDX5 COX5A ARFGAP3 COPE HSPB1 TPM3 MBP SH3BGRL SDHB GAL3ST2 FXYD6 LCN15 MYDGF CCDC25 RAB43 MGAT4D HM13 EAF2 VILL MYL2 ISCU EZR CKAP4 LYZ IQGAP2 UQCRQ AZIN1 FGL2 LPO BST1 VNN1 MYL3 AQP3 P4HB HSPA13 SERPINE2 RASEF XBP1 PDIA4 ITPRID2 SLC60A1 SLC39A8 MAP1B HYOU1 TSPO UHMK1 HSPA5 ARF4 SLC5A9 COL6A3 NUDT9 HPGDS PMM2 SPRY3 PADI2 MAN1A1 ACLY ERP44 TXN TMC5 RPL31 IGLL1 KDELR2 GMDS GNE NET1 TMEM263 ACBD3 ACTR2 DERL1 NOS1AP MGAT3 CLDN1 GFPT1 RAB31 SEC23IP LEPROT SLC12A2 CORO6 FAM3C CITED4 ROS1 KDELR3 LDHB ELF5 DUSP7 PARVB ASNS DNAJA4 INSIG2 MUSTN1 YIPF5 PSCA RRBP1 CLINT1 RPN1 CREB3L2 KRT5 SHISA5 ANXA6 PBXIP1 PAPSS2 SEC62 KRT8 AUH TXNDC5 GRHL1 DECR1 DSTN GNA13 SSR1 PDXK EDF1 DDOST PDIA6 SRP54 AQP5 NR4A2 GATB NUCB2 VWA1 ARHGEF38 IGF2R ATP5MC1 ETFA UBE2L3 PCYT1B DNAJC3 FBXL5 UBE2J1 TNNT2 ESRP2 TNNC1 HSP90B1 SRPRA CALCOCO2 KCNJ2 FHL1 DIO2 EGFR LRRC26 F5 TENT5A SEL1L PRR15 CLDN10 SPINT1 PDE8A AQP1 GALNT1 UQCRC2 NOCT COX6A1 SRPRB BCAT1 TSPAN1 ALDH1A3 UST APMAP MT-ND1 MT-ND4L HACD3 LAPTM5 HPS5 ATP13A4 SEC63 STMN2 SDCBP PDLIM5 CD47 USO1 ANGPTL7 ATP2A2 ZDHHC9 DSP GOLM2 FABP3 CHRNG SDF2L1 YWHAZ KRT19 TRAM1 RAB3GAP1 CHMP4B CALR MYOZ2 MYH13 TF CTSH RPS15A PDHB COX4I1 MYL10 SEC23B SVIL SLC33A1 COCH SEC61A1 LAPTM4A KCNE1 HDLBP NDUFB8 PLCD1 MT-CO3 DAD1 SMIM14 TRIM54 TFPI2 MYBPC1 FAM110C FGFBP1 KCNK1 SLC30A7 LMO4 ATF4 UGDH EPCAM TARS1 GALNT12 JCHAIN SEC11C MMP7 ARFGEF1 RGS1 CRELD2 FHL3 EIF5A2 CSRP3 SSR3 RNF128 SCIN SEC24D SERP1 CKB PDIA3 BNIP3 CST3 LRRC8D IMPA2 TMEM123 ELF3 ACTB HSPB7 CPD MT-ND6 SLC5A7 EEF1A1 BPNT2 CD164 ATG13 MYH7 S100A6 TMEM59 OSTC PDIA5 ANKRD17 DIAPH2 GNPNAT1 PDE10A CREB3L1 SNTB1 PIM3 MSLN SARAF POU2AF1 ARF1 TM9SF2 SPECC1 THBS2 SKP1 RBM47 NANS DNAJC10 DOCK8 CMPK1 CD74 NIPAL2 CLIC6 IFRD1 CDH1 LMO7 COPB2 CRYAB ALDH18A1 BACE2 SERPINB2 PHYH CD82 COX7B PRDX4 ATP8B1 PLSCR1 TNNI1 SLC31A1 AGR2 FUNDC2 UQCRH RAB1B OTUD1 ACTN1 TRAP1 EEF1A2 MT-ATP6 SELENOF EHF ETV6 GPC2 MB BSG LMAN1 SURF4 PIGR ACSL4 PLEKHS1 TMED10 B2M ANXA2 PCSK1 CHCHD3 DAP RARRES1 ZNRF2

Column: Table5.XLSX-L-Leghorn_6_vs_10_DPC
Genes (6): MYH13 LCN15 IFIT5 UGDH TNNI1 ANGPTL7
